Paper: PMC12399209
Gene lists read by software from the paper's tables and supplementary files (Rummagene). Names were converted to human gene symbols, whatever the organism studied; row order is not kept.

Column: main.nxml-Table_1-Targeting
Genes (18): CA12 CD276 PLVAP TF TNFSF11 CD4 EGFR ITGAE IL6 EDNRA CA6 TREM2 CD274 ERBB2 CD8A NAA10 TNC CD38
